Gene lists read by software from the paper's tables and supplementary files (Rummagene). Names were converted to human gene symbols, whatever the organism studied; row order is not kept.

Genes (34): AGO1 AGO2 AGO3 ALKBH5 CAPRIN1 DGCR8 EIF4A3 ELAVL1 EWSR1 FMR1 FUS FXR1 FXR2 HNRNPC HNRNPD IGF2BP1 IGF2BP2 IGF2BP3 LIN28A LIN28B METTL3 MOV10 PTBP1 PUM2 QKI RBFOX2 SRSF1 TAF15 TIA1 TIAL1 TNRC6A U2AF2 WTAP ZC3H7B
Column: Table1.XLSX-FCN_all_motif-Protein_Name; Table1.XLSX-FCN_motif_match_known_motifdb-Protein_Name; Table1.XLSX-FCN_match_motif_sorted-Protein_Name; Table1.XLSX-CRIP_all_motif-Protein_Name; Table1.XLSX-CRIP_motif_match_known_motifdb-Protein_Name; and 7 more
Caption: Click here for additional data file

Genes (67): CELF4 CELF5 CELF6 CNOT4 CPEB2 CPEB4 ENOX1 ESRP2 FUS HNRNPA1 HNRNPA1L2 HNRNPC HNRNPCL1 HNRNPH2 HNRNPK HNRNPL HNRNPLL IGF2BP2 IGF2BP3 KHDRBS2 KHDRBS3 LIN28A MATR3 MBNL1 MSI1 PABPC1 PABPC3 PABPC4 PABPC5 PABPN1 PCBP1 PCBP2 PPRC1 PTBP1 QKI RALY RBFOX1 RBM24 RBM28 RBM4 RBM41 RBM42 RBM45 RBM46 RBM5 RBM6 RBM8A RBMS1 RBMS3 SAMD4A SART3 SNRNP70 SNRPA SRSF1 SRSF10 SRSF2 SRSF7 SRSF9 TARDBP TIA1 TUT1 U2AF2 YBX1 YBX2 ZC3H10 ZC3H14 ZNF638
Column: Table1.XLSX-FCN_motif_match_known_motifdb-Gene_Annotation; Table1.XLSX-FCN_match_motif_sorted-Gene_Annotation
Caption: Click here for additional data file

Genes (65): A1CF CELF4 CELF5 CELF6 CNOT4 CPEB2 CPEB4 ENOX1 ESRP2 FMR1 FXR1 FXR2 G3BP2 HNRNPC HNRNPCL1 HNRNPH2 HNRNPK HNRNPL HNRNPLL IGF2BP2 IGF2BP3 KHDRBS1 LIN28A MATR3 MBNL1 PABPC1 PABPC3 PABPC4 PABPC5 PABPN1 PCBP1 PCBP2 PPRC1 PTBP1 QKI RALY RBFOX1 RBM24 RBM4 RBM41 RBM42 RBM45 RBM46 RBM5 RBM6 RBM8A RBMS1 RBMS3 SAMD4A SART3 SFPQ SNRNP70 SNRPA SRSF1 SRSF10 SRSF2 SRSF7 SRSF9 TIA1 U2AF2 YBX1 YBX2 ZC3H10 ZC3H14 ZNF638
Column: Table1.XLSX-CRIP_motif_match_known_motifdb-Gene_Annotation; Table1.XLSX-CRIP_match_motif_sorted-Gene_Annotation
Caption: Click here for additional data file

Genes (64): CELF4 CELF5 CELF6 CNOT4 CPEB2 CPEB4 ENOX1 ESRP2 FMR1 FUS FXR1 FXR2 G3BP2 HNRNPA1 HNRNPA1L2 HNRNPA2B1 HNRNPC HNRNPCL1 HNRNPH2 HNRNPK HNRNPL HNRNPLL IGF2BP2 IGF2BP3 KHDRBS2 LIN28A MATR3 MBNL1 MSI1 PABPC1 PABPC3 PABPC4 PABPC5 PABPN1 PCBP1 PCBP2 PPRC1 PTBP1 QKI RALY RBFOX1 RBM24 RBM4 RBM41 RBM42 RBM5 RBM6 RBM8A RBMS1 SAMD4A SART3 SNRNP70 SNRPA SRSF1 SRSF10 SRSF2 SRSF9 TIA1 U2AF2 YBX1 YBX2 ZC3H10 ZC3H14 ZNF638
Column: Table1.XLSX-SLNN_motif_match_known_motifdb-Gene_Annotation; Table1.XLSX-SLNN_match_motif_sorted-Gene_Annotation
Caption: Click here for additional data file

Genes (71): ANKHD1 CELF4 CELF5 CELF6 CNOT4 CPEB2 CPEB4 DAZAP1 ENOX1 ESRP2 FMR1 FUS FXR2 G3BP2 HNRNPA1 HNRNPA1L2 HNRNPA2B1 HNRNPC HNRNPCL1 HNRNPH2 HNRNPK HNRNPL HNRNPLL IGF2BP2 IGF2BP3 KHDRBS2 LIN28A MATR3 MBNL1 MSI1 PABPC1 PABPC3 PABPC4 PABPC5 PABPN1 PCBP1 PCBP2 PPRC1 PTBP1 QKI RALY RBFOX1 RBM24 RBM28 RBM4 RBM41 RBM45 RBM46 RBM5 RBM6 RBM8A RBMS1 RBMS3 SAMD4A SART3 SFPQ SNRNP70 SNRPA SRSF1 SRSF10 SRSF2 SRSF7 SRSF9 TARDBP TIA1 U2AF2 YBX1 YBX2 ZC3H10 ZC3H14 ZNF638
Column: Table1.XLSX-DHN_motif_match_known_motifdb-Gene_Annotation; Table1.XLSX-DHN_match_motif_sorted-Gene_Annotation
Caption: Click here for additional data file

Genes (13): CELF4 CPEB4 HNRNPC HNRNPCL1 IGF2BP2 LIN28A QKI RALY RBM24 SAMD4A SRSF1 SRSF9 ZC3H14
Column: fgene-14-1283404.nxml--Known_motif_sequence
Caption: **Table 6**  Motifs with high occurrences in six datasetsEIF4A3FOX2IGF2BP1IGF2BP2IGF2BP3ZC3H7B

Genes (6): EIF4A3 IGF2BP1 IGF2BP2 IGF2BP3 RBFOX2 ZC3H7B
Column: fgene-14-1283404.nxml--Protein_name
Caption: **Table 6**  Motifs with high occurrences in six datasetsEIF4A3FOX2IGF2BP1IGF2BP2IGF2BP3ZC3H7B

Genes (6): RBFOX1 RBM5 SART3 SNRPA U2AF2 ZC3H14
Column: fgene-14-1283404.nxml--Gene_annotation
Caption: **Table 6**  Motifs with high occurrences in six datasetsEIF4A3FOX2IGF2BP1IGF2BP2IGF2BP3ZC3H7B

Paper: PMC10587422
